Source: Rummagene, which extracts columns of genes from supplementary tables. Genes are given as human symbols even where the study used another organism, and not in the table's order.

Genes (8): ATM, BRCA1, BRCA2, BRIP1, CHEK2, PALB2, PTEN, TP53
Column: v1.xml-Table_1-A_High-_and_moderate-penetrance_breast_cancer_susceptibility_genes

Genes (26): ATM, AURKA, CASP8, CHEK2, CTLA4, CYP19A1, ERCC2, ESR1, GSTM1, GSTP1, GSTT1, HSD17B1, IFNG, IGF1, LRTOMT, MTHFR, MTR, NBN, NQO1, NUMA1, TNF, TP53, TYMS, VDR, WRN, XRCC3
Column: v1.xml-Table_2-Gene

Genes (14): BARD1, CYP1B1, ESR1, GNB3, IGFBP3, IL10, IL1A, LEPR, MSH3, NCOA3, POR, PTGS2, TERT, XRCC1
Column: v1.xml-Table_3-Gene

Genes (37): ADH1B, ATM, AURKA, BID, BRCA1, BRCA2, CASP10, CASP8, CCND1, CDKN1A, COMT, CYP17A1, CYP19A1, CYP1A1, CYP1B1, ERCC2, ERCC4, ESR2, HSD17B1, ICAM5, IL6, LIG4, MDM2, MTHFR, NAT2, NUMA1, PGR, PTGS2, SHBG, SOD2, TGFB1, TNF, TP53, VDR, XRCC1, XRCC2, XRCC3
Column: v1.xml-Table_4-Gene

Paper: PMC3114278
